Paper: PMC12381551
Gene lists read by software from the paper's tables and supplementary files (Rummagene). Names were converted to human gene symbols, whatever the organism studied; row order is not kept.

Column: mmc9.xlsx-Suppl_table_1_feature_reference-name
Genes (94): CD14, CD9, FCER2, FCGR1A, CSF1R, SDC1, CD63, PECAM1, ITGAE, SELP, CLEC9A, CD27, CCR6, ITGA1, KLRK1, CD300LG, ICOS, VCAM1, FAS, PDCD1, CD69, CXCR4, CD226, DLL1, IL4R, SELL, CD36, SPN, TNFRSF18, CCR7, CCR5, BST2, TLR4, CD55, CD68, TNFRSF14, CD34, IL2RB, SLC12A5, IRF4, LAG3, HAVCR2, ICAM1, CD163, CD2, NCR1, ITGA6, ESAM, JAML, ITGB1, CD93, ITGA2B, CD28, CD86, DPP4, KIT, TFRC, KDR, P2RY12, BTLA, NRP1, CD38, ICAM2, CCR2, CLEC12A, SLAMF1, CD5, LAMP1, TNFRSF25, CX3CR1, CCR3, CD48, XCR1, TNFRSF9, CD200, ENTPD1, MCAM, CD274, CD80, ENPP1, CD4, MSR1, FLT3, NT5E, CD22, MERTK, TNFRSF4, TIGIT, CD19, CD83, GABRB3, CXCR5, CD24, IL7R

Column: mmc11.xlsx-DE_proteins-protein
Genes (17): HAVCR2, LAMP1, KIT, CD83, CD69, ENTPD1, CD80, ICOS, CD274, VCAM1, CD63, CD14, CD200, SLAMF1, PECAM1, FAS, CD86

Column: mmc11.xlsx-non-DE_proteins-protein
Genes (57): CD48, CD4, CD68, TNFRSF18, CD38, DLL1, BST2, CD36, ITGB1, BTLA, SELL, KLRK1, ITGAE, LAG3, IL4R, TNFRSF4, CX3CR1, IRF4, CXCR4, XCR1, ITGA6, CD300LG, P2RY12, TNFRSF14, CD22, ESAM, ICAM2, CXCR5, NRP1, CD9, CD34, CD24, CLEC12A, SPN, CD163, TIGIT, SELP, PDCD1, NT5E, CD5, CD55, CSF1R, ICAM1, TLR4, CD2, JAML, KDR, CD27, DPP4, IL7R, TFRC, NCR1, CCR3, TNFRSF9, FLT3, ITGA1, CD226

Column: mmc11.xlsx-DE_set5-protein; mmc11.xlsx-DE_set5-protein_1
Genes (7): CD14, CD83, ICOS, VCAM1, CD69, CD80, SLAMF1
